Paper: PMC3258279
Gene lists read by software from the paper's tables and supplementary files (Rummagene). Names were converted to human gene symbols, whatever the organism studied; row order is not kept.

Column: 1471-2164-12-618.nxml--Unnamed_0
Caption: PCSK genes argue for target specificity and need for identification of specific enzyme-substrate pairs [**2**]  Fraction of putative PCSK targets found within another PCSK's putative targetsPCSK1PCSK2FURIN, fFURIN, gpcPCSK4PCSK5PCSK6PCSK7
Genes (6): PCSK1, PCSK2, PCSK4, PCSK5, PCSK6, PCSK7

Column: 1471-2164-12-618-S5.XLS-PSCK1-Putative_targets
Caption: we classified the identified target molecules according to a calculated 'uniqueness value' (Additional File **5**)  Additional file 5Uniqueness expression correlation values of putative PCSK targets. The uniqueness values for putative targets were counted as follows: First, the correlating genes were sorted descending by correlation values with specific PCSK gene and ordinals were recorded. Then, the same was done ascending, one by one, for all the other PCSK genes. Finally, the ordinal numbers for each of the correlating putative targets were summed up. The lower the summed value the more unique the expression correlation is for the specific PCSK gene  Click here for file
Genes (159): ACOT7, ADCY2, ADGRB2, ADGRB3, ADGRL1, ADGRL3, AMIGO1, APLP1, ASPHD1, ASTN1, B3GALT2, B3GAT1, B4GAT1, BACE1, BRINP1, BRINP2, BRINP3, C11orf87, CACNA2D3, CASD1, CCK, CDH10, CDH12, CDH18, CDH22, CDH4, CDH8, CELSR2, CHL1, CHRM1, CHRM3, CLCN4, CLSTN1, CNNM1, CNTN3, CNTN4, CNTNAP1, CNTNAP2, CNTNAP5, CPE, CYP46A1, DKK3, DPP10, EFNB3, ELMOD1, EPDR1, EPHA4, EPHB6, EPHX4, EXTL1, FAM171B, FZD3, GABBR2, GABRA1, GABRA2, GABRB1, GABRB3, GABRD, GDF1, GET1, GLRB, GPR158, GPR26, GRIA2, GRIA3, HS3ST2, HS6ST3, ICAM5, IGSF21, IL1RAPL1, KALRN, KCND3, KCNJ4, KCNMB4, KIAA0319, KIFC2, LGI1, LRFN5, LRP11, LRRC4, LRRC8B, LRRN2, MGAT5B, NCAN, NEGR1, NELL1, NELL2, NETO1, NETO2, NFASC, NGRN, NNAT, NPDC1, NRCAM, NRXN1, NRXN3, NTM, NTRK2, OLFM1, OLFM3, OXCT1, PCDH10, PCDH19, PCDH8, PCDH9, PCDHA6, PCDHB10, PCDHB14, PCSK1N, PCSK2, PLD3, PLPPR5, PODXL2, PRRT3, PTPRD, PTPRN, PTPRR, PTPRT, RAB39B, RHBDD2, RTN4R, SCG2, SCG3, SCG5, SERINC1, SERINC3, SEZ6L, SEZ6L2, SIRPA, SLC39A10, SLC60A1, SLC8A2, SLC9A6, SLITRK1, SLITRK3, SLITRK4, SLITRK5, SMIM43, SORCS3, SST, ST6GALNAC5, SYP, SYT4, SYT7, TAC1, TAFA2, TMEM132A, TMEM178A, TMEM25, TMEM35A, TMEM59L, TRHDE, TSPAN7, TYRO3, UNC5A, VSTM2A, VSTM2L, WDR7, WNT10B

Column: 1471-2164-12-618-S5.XLS-PCSK2-Putative_targets
Genes (168): ABCA2, ABCA3, ACSL6, ADAM11, ADGRB2, ADGRB3, ADGRL1, ADGRL3, AMIGO1, APLP1, ASPHD1, ASTN1, ATP1B2, B3GALT2, B3GAT1, B4GALNT4, B4GAT1, BACE1, BCAN, BRINP2, BRINP3, C11orf87, CACNA2D3, CCK, CDH10, CDH12, CDH18, CDH22, CDH4, CDH8, CELSR2, CHL1, CHRM1, CHRM3, CLCN4, CLSTN1, CNNM1, CNTN2, CNTN3, CNTN4, CNTNAP1, CNTNAP2, CNTNAP5, COLGALT2, CYP46A1, DKK3, DNER, DPP10, DSCAM, EFNB3, ELMOD1, EPDR1, EPHX4, FAM171A1, FAM171B, FZD3, GABBR2, GABRA1, GABRA2, GABRA4, GABRB1, GABRB3, GABRD, GDF1, GDPD1, GPC5, GPR158, GRIA2, GRIA3, GRID1, HEPACAM, HS6ST3, IGSF21, IGSF8, IL1RAPL1, KALRN, KCND3, KCNJ4, KCNJ9, KCNMB4, KIAA0319, KIFC2, KIRREL3, LGI1, LGI3, LMTK1, LRFN5, LRP11, LRRC3B, LRRC4, LRRC4B, LRRN2, MAP1S, MGAT5B, NCAN, NDST3, NEGR1, NELL2, NETO1, NGRN, NNAT, NRCAM, NRXN1, NRXN3, NTM, NTRK2, NTSR2, OLFM1, OLFM2, OLFM3, OPALIN, P2RX7, PCDH10, PCDH19, PCDH8, PCDH9, PCDHA6, PCDHB10, PCSK1, PCSK1N, PIANP, PLPPR1, PLPPR2, PLPPR5, PODXL2, PRRT3, PTPRN, PTPRT, PTPRZ1, RAB39B, RELL2, RHBDD2, ROBO2, RTN4R, SCG2, SCG3, SCG5, SEMA6B, SEZ6L, SEZ6L2, SIRPA, SLC39A10, SLC8A2, SLC9A6, SLITRK1, SLITRK3, SLITRK5, SMIM43, SORCS3, SOWAHA, SST, ST6GALNAC5, SYP, SYT12, SYT4, TAC1, TAFA2, TMEM145, TMEM178A, TMEM25, TMEM35A, TMEM59L, TSPAN7, UNC5A, VSTM2A, VSTM2L, WDR7, WNT10B

Column: 1471-2164-12-618-S5.XLS-furin_f-Putative_targets
Genes (74): ABCC6, ABCD1, ACAN, ADAM12, ADAMTS12, ADAMTS13, ADAMTS2, ADAMTS6, ANTXR1, B4GALT1, BMP1, C6orf15, CHST11, COL11A2, COLGALT1, CPZ, CTDNEP1, EMC3, F5, FAM20A, FGF23, FGF3, GFRA4, GJD2, GPR146, GPR27, H6PD, HABP2, HAMP, HCST, IGF2, IL2RB, INPP5K, INSL4, INSL5, INSRR, KEL, KLK14, LAMC3, LILRA5, LIPG, LMAN1L, LRP10, LRRC8E, MAP3K9, MMP11, MPIG6B, NXPH4, P2RY8, PADI1, PAPPA, PAPPA2, PCDHB1, PDGFB, POFUT2, PRLH, PSG5, PSG6, RGL4, RNF43, SAMD4B, SELPLG, SLC13A4, SLC1A7, SLC50A1, TAC3, TAF1, TAP2, TAS2R3, TGFBR1, TM4SF5, TNFRSF8, UGGT1, XCR1

Column: 1471-2164-12-618-S5.XLS-furin_gpc-Putative_targets
Genes (159): ABCC6, ABCD1, ACAN, ADAM12, ADAMTS12, ADAMTS13, ADAMTS2, ADAMTS6, APOA2, APOA4, ARSA, ATF5, B3GNT4, B4GALT3, BMP1, BMP15, BTNL3, C16orf54, C6orf15, CACNG5, CCL28, CELA3A, CHPF, CHRNA10, CHRNA4, CHST11, CLPB, COASY, COL11A2, COLGALT1, CPA4, CPZ, CR1L, CSF2RA, CSF3R, CTSB, CYP2A7, CYP2B6, CYP3A4, DNASE2, ENTPD7, EPHB4, EPOR, F11, F5, F7, FAM20A, FCN2, FECH, FGF23, FGF3, GALNT10, GALNT8, GAST, GFOD2, GFRA4, GJB4, GJD2, GPRC5D, H6PD, HABP2, HAMP, HCST, HFE, HGFAC, HHIPL2, HRG, HRH2, HS3ST3B1, HSD3B1, IFNG, IGF2, IGFBP1, IL24, IL2RB, INHA, INPP5K, INSL4, INSL5, INSRR, ITPRIP, KCNN4, KEL, KISS1, KLK1, KLK14, LAMC3, LARGE2, LILRA5, LIPG, LRG1, LRP10, LRRC8E, LRTM1, MAP3K9, MATN4, MMP11, MPIG6B, MPZL3, NAGLU, NEU1, NUCB1, NXPH4, NYX, OR7A17, P2RY8, PADI1, PAPPA, PAPPA2, PCDHB1, PDCD1LG2, PDGFB, PGAP6, PIGQ, PMEL, POFUT2, PON3, PRG3, PRRG2, PSG6, RDH8, RGL4, RNF43, ROBO3, ROBO4, SAMD4B, SDHAF2, SDK2, SELPLG, SERPINA10, SLC12A9, SLC13A4, SLC1A5, SLC1A7, SLC22A1, SLC22A7, SLC2A11, SLC50A1, SLC5A7, SNX13, SPP2, STAB2, TAAR5, TAC3, TAF1, TAS2R3, TBXA2R, TGFBR1, TIGIT, TM4SF5, TMPRSS6, TNFRSF18, TNFRSF8, TPST2, TREML2, TSPAN32, UGGT1, VWCE, XCR1

Column: 1471-2164-12-618-S5.XLS-PCSK4-Putative_targets
Genes (100): ABCB6, ABCD1, ABHD1, ACAN, ACP4, ADAMTS12, AGPAT1, APOA5, B4GALT2, BPI, BTNL3, CACNG4, CATSPERG, CDH24, CDHR2, CELA3A, CHID1, CHST4, CHST5, CLPB, COL11A2, COL20A1, CPN1, CR1L, CSMD1, CTRC, CTRL, DCST2, DEFB118, DERL3, DLL3, DRD5, EPHA8, FAAH, FBN3, FBXW5, FICD, GABRR2, GALNT8, GDF9, GGT1, GJD2, GPR137, GPRC5D, GPX4, GRM7, IGDCC3, IL1RAPL2, IL34, INPP5K, KCNK16, KCNK4, KEL, KLK15, LRG1, LRRC52, MASP2, MMEL1, NECAB3, NFASC, NLGN2, OPTC, OR51B6, OR6A2, PGLYRP2, PI16, PIGQ, PINK1, PLA2G12B, PLD6, POFUT2, POFUT3, PROZ, PRPH2, PSAPL1, PTH2, RASSF7, RNF133, RNF26, SCUBE1, SDK2, SIGLEC6, SIRT3, SLC13A5, SLC22A9, SLC27A1, SMIM12, SNX13, SPMIP8, TAC3, TBXA2R, TMEM63B, TMPRSS6, TREML1, TSBP1, UCMA, VEGFB, WDPCP, ZAN, ZDHHC2

Column: 1471-2164-12-618-S5.XLS-PCSK5-Putative_targets
Genes (113): A2ML1, ABI3BP, ADAMTS5, ADAMTSL4, ADCY4, ADCY7, ADGRA2, ALG5, ANGPTL1, APCDD1, APOL3, ASPN, BMP4, BOC, BTN3A1, BTN3A2, BTN3A3, C1QTNF7, CALHM2, CCDC3, CCDC80, CD247, CD248, CD3D, CERS3, CFD, CHSY1, CLEC14A, CLMP, COL12A1, CPXM2, CRTAP, CSGALNACT2, CTSC, CYP2D6, DMKN, DSE, EBPL, ECM2, EGFLAM, ERAP1, EVC2, FBLN2, FKBP7, FMO2, FNDC1, FREM1, FUCA2, GINM1, GJA9, GPC6, GPR20, HAS3, HEMK1, HLA-E, HMCN1, HRCT1, HS3ST6, HTRA3, IGSF10, IL4R, IL7R, ITLN1, ITPRIP, KCNK6, LPAR6, LRRN4CL, LVRN, MAMDC2, METRNL, MFAP4, MR1, MRC2, MYADM, NECTIN4, NPR1, NUCB2, OLFML1, P4HA3, PCDH18, PCDHB7, PCOLCE2, PLXDC2, POGLUT1, POGLUT3, PRSS27, PTGER4, PTGFRN, PXDN, RAB10, RBFA, RECK, RSPO1, SBSPON, SEMA4B, SFRP2, SLC16A5, SLC25A43, SLC30A5, SLIT3, SMOC2, SQOR, STING1, SULF2, THSD4, TMTC3, TRMT5, TTC13, VIT, WNT9A, XG, XYLT2, YARS2

Column: 1471-2164-12-618-S5.XLS-PCSK6-Putative_targets
Genes (160): ABCA2, AGPAT4, AGPAT5, AHSG, APLNR, APLP1, APOA2, APOB, APOE, AQP4, ASPNAT, ATP1B2, B3GAT1, B4GALNT4, B4GAT1, BACE1, BCAN, BRINP1, C4BPB, CDH24, CELSR2, CERCAM, CFHR5, CHRD, CHST10, CHST6, CLCN4, CNTN1, CNTN2, CNTNAP4, COL20A1, COL9A2, COL9A3, COLGALT2, CPAMD8, CPS1, CRB2, CRYL1, CYP2E1, DHCR7, DLL1, DNER, DPP10, DSEL, ELMOD1, ELOVL1, ENPP2, FAM171A1, FGB, FGFR2, FOLH1, GALNT15, GDF1, GDPD1, GJB1, GJC2, GNPTG, GPR137, GPR158, GPR37, GPR62, GPRC5B, GRIA4, GRID1, GSG1L, HAMP, HEPACAM, HHIP, IGDCC3, IGDCC4, IGSF21, IGSF8, IL1RAPL1, ITIH2, KCNJ9, KCNMB4, KIRREL3, KLHL5, KRABD2, LBP, LGI3, LHPP, LMTK1, LRP4, LRRC3B, LRRC4B, LRRC8A, MAN2A2, MEGF10, MEGF9, METRN, MFAP3L, NFASC, NLGN2, NLGN3, NLN, NPC1, NXPE3, OLFM2, OPALIN, P2RX7, PACC1, PCDH10, PCDH9, PCDHB10, PCDHB4, PCDHGA2, PDIA2, PIGU, PINK1, PLOD3, PLPP4, PLPPR1, PLXNB3, PTPRD, PTPRZ1, RAPGEF5, RGMA, RMDN3, RSPO4, SEMA3B, SEMA6A, SEMA6D, SERPINC1, SERPIND1, SEZ6L, SIAE, SIRPA, SIRT3, SLC22A15, SLC25A29, SLC27A1, SLC27A5, SLC30A10, SLC44A1, SLC5A11, SLITRK1, SMOC1, SORT1, SPOCK3, SPP1, SPX, ST6GALNAC3, SYNJ2, SYT11, TAC3, TAFA4, TMEM145, TMEM151A, TMEM178A, TMTC2, TRPM3, TSPAN7, TTYH2, TYRO3, UGT8, UNC5B, VTN, WDPCP, WSCD1

Column: 1471-2164-12-618-S5.XLS-PCSK7-Putative_targets
Genes (109): ABCA7, ADAM8, ADPGK, AOAH, ARMC5, AUP1, BTLA, BTN3A1, BTN3A2, BTN3A3, C16orf54, CARD8, CD19, CD247, CD27, CD3D, CD3E, CD5, CD6, CD8A, CHST11, CST7, CTSW, CXCR3, CYBA, DEF6, EDEM1, ERP29, FAAP100, FAM209A, FCER2, FCMR, FCRL1, FCRL3, FCRL5, GNLY, GPR132, GPR183, GPR65, GZMA, GZMB, GZMH, GZMM, HCST, HLA-C, HLA-E, HLA-F, HLA-G, IL17RA, IL17RE, IL18RAP, IL21R, IL2RB, IL4R, IL7R, INPP5K, ITGA4, ITGAL, ITGB2, ITGB7, ITPRIP, JAML, LIME1, LPAR2, MAN2B1, METRNL, MPZL3, MYEOV, NDST2, NOTCH4, NRROS, NUP210, P2RY8, PCNX1, PGAP6, PRF1, PTPRC, RELT, RGL4, SDHAF2, SELENOO, SEMA4D, SIGLEC10, SIRPG, SIT1, SLC12A9, SLC44A2, SLC52A2, SLC8A3, SPN, STIM2, SUSD6, TAPBPL, TCIRG1, TGFB1, TIGIT, TLR10, TMEM131L, TMEM154, TNFRSF10A, TNFRSF18, TNFRSF1B, TNFRSF4, TOR2A, TRMT1, TTC13, VSIR, WNT10A, XXYLT1
